Paper: PMC11438418
Gene lists read by software from the paper's tables and supplementary files (Rummagene). Names were converted to human gene symbols, whatever the organism studied; row order is not kept.

Column: 13005_2024_457_MOESM1_ESM.docx-1-Table_S2_The_identified_critical_transition_signals_for_NR_ER_and_LR_1
Genes (68): ACTC1 ADAMTS5 ADGRG4 ADGRG7 ALPG ALPI ASB17 BSPH1 CALHM3 CDH16 CDX2 CLDN2 CLRN3 CRTAC1 CT45A6 ELSPBP1 GC GRPR GUCA2B H2BC3 HKDC1 IHH LRRC52 MAEL MAGEA11 MAGEA4 MARCOL MS4A13 MUC17 MYOCD OR2B11 OR2T34 OR4F17 OR4K2 PAH PAPPA2 PAQR9 PCDHA1 PCDHB6 PKDREJ PLA2G12B RAB6D RDH12 RIPPLY2 RNASE9 SCG2 SCN2A SERTM2 SI SLC17A4 SLC6A19 SMIM23 SMLR1 SP7 SPACA7 SPATA31A1 SPATA31D1 TECTB TEX51 TINAG TM4SF4 TMEM82 TRIM10 TYRP1 UGT2A3 XAGE3 ZAR1 ZPLD1

Column: 13005_2024_457_MOESM1_ESM.docx-1-Table_S2_The_identified_critical_transition_signals_for_NR_ER_and_LR_2
Genes (15): CST7 GPR31 GTSF1L IL4I1 ISG20 KCNAB2 NME8 OTOF RNASET2 SP140 SPI1 SSTR3 SYN1 WAS ZBTB32

Column: 13005_2024_457_MOESM1_ESM.docx-1-Table_S2_The_identified_critical_transition_signals_for_NR_ER_and_LR_3
Genes (58): AKAP7 ARTN ASIC5 BEST3 CALB1 CASQ2 CELF5 CPEB1 EDN3 ENPP3 FAM181B FGF19 FZD10 GABRA3 GABRQ GBX1 GJB6 GPR37 GPR50 H2BW1 HBS1L HDDC2 KLHL35 KLK13 KRTAP4-1 KRTAP9-7 LHFPL7 LHX5 LOC100533997 LRRC14B LRRK1 MAGEB16 MAGEB18 MUC7 NGB NKAIN2 NXF3 OR2A7 PAX1 PCSK9 PENK PLA2G2A PRAMEF25 RFPL4B RIT2 RNF217 RPE65 RPS12 SIX3 SLC2A12 SLCO1B3 SMN2 SMR3A SPATA16 TLX1 TMEM35A TPD52L1 TSKU
